Paper: PMC10082440
Gene lists read by software from the paper's tables and supplementary files (Rummagene). Names were converted to human gene symbols, whatever the organism studied; row order is not kept.

Column: 12014_2023_Article_9394.nxml--Gene_symbol
Caption: elevated (χ2 ≥ 21, DF = 1, p ≤ 0.0001) in COVID-19 plasma (Table **4**)  Mitochondrial proteins identified from SEQUEST was compared by Chi-Square between COVID vs ICU and COVID vs NHP from the non-redundant sum of tryptic (TRYP) and optional phosphotryptic (STYP) peptidesNDUFC1CYB561D1PTCD3SLC25A13CARS2MRPS16MRPS18AHTRA2RSAD1MTG2COQ8ACOX7B2MRPL37HSCBTCAIMDARS2PCCBTOMM7PRDX5NDUFAF1HSPA9ATP5OACSS3CYP3A4MTFMTCYP3A43/CYP3A4AASSIDH2IMMTCHCHD6GCSHCHCHD10SLIRPMRPL49ERAL1METTL17SQORCLPXMRPS22LOC101060817NLNSLC25A21TOP1MTNDUFS8TIMM50COX5BCYP2W1MCCC1PGAM5TRAP1
Genes (38): AANAT, ABO, ACHE, ALB, APCS, APP, AZGP1, B2M, BCAM, CRP, FGA, HBA1, HP, HPR, HPX, ITIH4, KLKB1, ORM1, ORM2, PON1, PON2, PON3, RBP4, RHCE, RHD, S100A10, S100A14, S100A7A, S100A8, S100A9, SAA1, SAA2, SAA2-SAA4, SAA4, SAAL1, SERPINA1, TF, TFRC

Column: 12014_2023_Article_9394.nxml--Gene_Symbol
Genes (46): ACAD9, ALDH1L2, ALDH2, ATP23, ATP5F1B, ATP5PD, ATPAF1, AUH, CHDH, COQ2, COX6B2, CYP11B1, CYP2C9, CYP2E1, CYP3A5, DHODH, DHTKD1, GATB, GFM1, GOT2, HIBCH, LOC102724023, MALSU1, ME3, MIEF1, MRPL32, MRPL37, MRPL4, MRPL40, MRPL57, MRPL58, MT-CO1, MT-CYB, NDUFV1, NDUFV3, NUDT9, PDF, PMPCB, RHOT1, SDHB, SIRT3, SLC25A42, TARS2, TFAM, TOMM5, TRNT1

Column: 12014_2023_Article_9394.nxml--Gene_Symbol_1
Genes (47): ACAD9, ALDH2, AUH, BCS1L, BDH1, CARS2, CHCHD10, COA6, COQ9, COX6B2, COX7B2, CYB561D1, CYB5B, CYBRD1, CYP27B1, CYP3A4, CYP3A43, DARS2, DGLUCY, DHTKD1, ETFA, GATB, GCSH, GLRX5, HSPA9, HTRA2, IDH2, L2HGDH, LOC102724023, MRPL1, MRPL19, MRPL37, MRPL52, MRPL58, MRPS16, MRPS18A, MRPS25, MTFMT, NLN, RHOT2, RSAD1, SLC25A21, SLC25A30, SQOR, TCAIM, TOMM7, TRAP1

Column: 12014_2023_Article_9394.nxml--Gene_Symbol_2
Genes (9): ABCB8, CHCHD6, LIPT1, NDUFC1, NDUFS8, PTCD3, SARDH, SLC25A13, SLIRP

Column: 12014_2023_Article_9394.nxml--Gene_Symbol_3
Genes (48): AASS, ACSS3, ATP5PO, CARS2, CHCHD10, CHCHD6, CLPX, COQ8A, COX5B, COX7B2, CYB561D1, CYP2W1, CYP3A4, DARS2, ERAL1, GCSH, HSCB, HSPA9, HTRA2, IDH2, IMMT, MCCC1, METTL17, MRPL37, MRPL49, MRPS16, MRPS18A, MRPS22, MTFMT, MTG2, NDUFAF1, NDUFC1, NDUFS8, NLN, PCCB, PGAM5, PRDX5, PTCD3, RSAD1, SLC25A13, SLC25A21, SLIRP, SQOR, TCAIM, TIMM50, TOMM7, TOP1MT, TRAP1
